Paper: PMC9757946
Gene lists read by software from the paper's tables and supplementary files (Rummagene). Names were converted to human gene symbols, whatever the organism studied; row order is not kept.

Column: SCI2022-1320950.pdf-9-S100B
Genes (26): ASCL1, PAX6, ACHE, FGF2, CHAT, FLNA, BDNF, BMP2, NOG, POU3F3, DCX, DRD2, NEUROG1, ERBB2, NTN1, PAX3, CHRM2, NES, POU4F1, NRCAM, MNX1, BMP4, EFNB1, HEYL, ISL1, RTN4

Column: SCI2022-1320950.pdf-9-NPY1R
Genes (28): GABRA5, HCRTR2, NGF, GRIK4, KCNJ3, GABRQ, NPY, KCNJ5, BEX3, CHRNA6, BDNF, IL6R, ACTB, KCNH2, GMFB, GFRA2, CHRNA7, GRIA2, HTR2A, HCRT, CHRNA5, IL1R1, ASIC2, GRM8, GABRG3, CRH, GABRG2, CACNG4
